Source: Rummagene, which extracts columns of genes from supplementary tables. Genes are given as human symbols even where the study used another organism, and not in the table's order.

Genes (9): SNAP25, B2M, PGK1, STX1A, GUSB, CPLX2, CPLX1, PPIA, SYP
Column: v1.xml-Table_1-Target

Genes (6): CPLX1, SNAP25, CPLX2, SYP, SEPTIN5, ST8SIA2
Column: v1.xml-Table_3-Synaptic_Marker

Paper: PMC3318958
